Paper: PMC12674283
Source: Rummagene, which extracts columns of genes from supplementary tables. Genes are given as human symbols even where the study used another organism, and not in the table's order.

Column: LABT_35_2397812.nxml-Table_2-Symbol
Genes (23): WSCD1 CRIM1 ANO2 ENOX1 ATP1B3 ATP2B2 GNAZ SYNJ2 SLC22A23 DMD FILIP1L HTR1B SULF2 PDLIM3 KCNMA1 SNTB1 BRINP1 HS6ST1 RFLNA HECW1 TNS1 ADAMTS5 ADO

Column: LABT_A_2397812_SM1153.xlsx-Table_S3-node1
Genes (71): LMOD2 MYL12A HSPB1 FABP3 CIDEA PDLIM3 TAGLN EGR1 ACTG1 ACTA2 ACTN1 FHL1 RPS27A ACTC1 CAV1 PLIN1 ACTB APOBEC2 BTG2 RPL15 GAPDH FGL2 LY86 DES ACTA1 FNIP1 TNNI2 MYLK CD74 EEF1A2 MYL9 ACSL1 RPS28 G0S2 MYL1 MUSTN1 TNNC1 DUSP1 FHL2 SELENOP RPS2 RPL37 RPS20 TNNI1 KRIT1 ACTN2 ALDOC EEF2 JUN CLEC3B MYH11 MYH7B CSRP1 CSRP3 BAG2 MYOZ2 TNNT3 MYL10 FABP4 MYBPC1 MB GSN FOS NME2 CASQ2 DSTN MYL3 RPS21 CKB HSPB7 TXN

Column: LABT_A_2397812_SM1153.xlsx-Table_S3-node2
Genes (70): TNNI1 DSTN CKB PNPLA2 FABP4 EEF2 YBX1 PLIN4 UBB MYOZ2 MYL9 HSPB1 NME2 RPS20 CASQ2 MUSTN1 FOS SLC25A4 FABP3 APOBEC2 MYL3 ACTG1 MB JUN PDLIM3 MYH11 KRIT1 MYL10 TAGLN LY86 GAPDH TPM1 FHL1 CSRP1 PLIN1 MYH7B TNNT3 RPL37 CAV1 RPL15 TXN MYBPC1 MYL12A SELENOP FHL2 CSRP3 MYL1 TPM3 THRSP PLN ACTN2 RPS21 HSPB7 TNNC1 MYLK DUSP1 TNNI2 FGL2 RPS28 DES RBP7 RPS27A ACTN1 GSN RPS2 PCP4 LMOD2 EEF1A2 VIM EGR1
